Paper: PMC4461447
Gene lists read by software from the paper's tables and supplementary files (Rummagene). Names were converted to human gene symbols, whatever the organism studied; row order is not kept.

Column: v1.xml-Table_3-Gene
Genes (6): PLCG2, LRBA, CD19, NFKB2, MSH5, ICOS
